Paper: PMC10787565
Gene lists read by software from the paper's tables and supplementary files (Rummagene). Names were converted to human gene symbols, whatever the organism studied; row order is not kept.

Column: pgpm-17-13.nxml--Gene
Caption: by using DNA Star software to detect mtDNA variants. The data were listed in **Table 2**  mtDNA Sequence Variations in Two Families with EHD-loop12S rRNA16S rRNAND1ND2CO1CO2A8A6CO3ND3ND4ND5ND6tRNAGluCytB
Genes (9): C2, MT-ND1, MT-ND2, MT-ND3, MT-ND4, MT-ND5, MT-ND6, SEMA4D, TWF1
